Paper: PMC11303707
Source: Rummagene, which extracts columns of genes from supplementary tables. Genes are given as human symbols even where the study used another organism, and not in the table's order.

Column: 41598_2024_69285_MOESM2_ESM.docx-1-ACVR1B
Genes (56): ATRX NTRK1 ROS1 ALB ASXL1 FGFR2 ARID1B ERG FGFR1 AKT2 ANKRD11 APC BCL6 AXIN1 ARID1A CDK4 BCL10 ACVR1 ARHGAP35 BRAF ARID2 ETV6 ACVR2A ADGRG6 BCL2L11 EWSR1 ALK ATM RET TMPRSS2 CDK6 BAP1 ARID5B CBL KIT PDGFRA AMER1 AKT1 ARAF BCOR CRLF2 ATR AXIN2 AKT3 AXL EGFR TERT ASXL2 B2M BRD4 NTRK3 AR FGFR3 PDGFRB CCND1 CCND3

Column: 41598_2024_69285_MOESM2_ESM.docx-1-BARD1
Genes (39): CDKN2C EPHB1 EPAS1 BRCA2 CDK12 CUL3 BLM DAXX CDH1 CD274 ERBB3 CHD1 EIF1AX CHD3 FOXL2 ETV6 CDKN1B BRIP1 BRCA1 ERBB4 EPHA7 ERG CDKN1A DNMT1 ERRFI1 EIF4A2 CD70 CASP8 CCNQ BMPR1A DNAJB1 DIS3 DNMT3B CHD4 CDKN2A CDC27 CTLA4 FGFR4 BTG2

Column: 41598_2024_69285_MOESM2_ESM.docx-1-CHEK1
Genes (48): CIC DICER1 IDH1 GSK3B DDX3X IGF1R HRAS CTCF ERCC3 H3C3 IDH2 H3-3A RB1 FOXO1 GLI1 CTNNB1 CD274 INPPL1 CYSLTR2 CREBBP CSDE1 FOXP1 ERBB2 CHEK2 EPCAM ATM CDK12 PTEN ERCC2 BRCA2 GATA2 COL5A1 EP300 HNF1A GNAQ ELF3 H3C10 IRF4 CYLD EGFR TP53 BRCA1 GNA11 H1-2 AR H3C2 EPHA3 GTF2I

Column: 41598_2024_69285_MOESM2_ESM.docx-1-ERCC4
Genes (39): NRAS IRS2 GREM1 NFE2L2 MAPK1 MAP2K2 MST1 MYOD1 LYN FANCM FOXA1 KDR KLF4 GABRA6 KRAS GNA13 FGFR2 FANCC GATA3 FH GNAS FGFR1 MAP3K13 KNSTRN MYC JUN EZH2 FUBP1 FGFR3 NCOA3 MEF2B MAX FANCA MDC1 FAT1 GPS2 FBXW7 MYCN ESR1

Column: 41598_2024_69285_MOESM2_ESM.docx-1-H3F3C
Genes (39): KDM5C PAK5 HLA-B PIM1 PTPRS PLK2 NUP93 POLE LATS1 KIT PTPRD PPP6C PREX2 PRDM14 PPP2R1A PIK3CB PPP4R2 PGR IL6ST PIK3CD JAK2 KEAP1 PRKCI H1-4 KMT2D KMT2B IRF2 HLA-C PTPRT KMT2A HLA-A KDM6A PARP1 PIK3R2 JAK1 KMT2C PDPK1 KEL HGF

Column: 41598_2024_69285_MOESM2_ESM.docx-1-LATS2
Genes (58): MAP3K1 CDKN2B MSH3 RHOA BRCA1 SMAD3 CCNE1 MITF AR SMARCD1 AKT2 RIT1 SOX17 MSH2 MLH3 SOS1 RPL22 BRCA2 RICTOR RPTOR SPOP CDK12 CDKN2A MEN1 NBN CCND1 SESN2 CD274 APC ATM SDHAF2 MAP2K1 MRE11 CDK4 APOBEC3B CDKN2C MSH6 MAP2K4 RPS6KA4 MGA RAF1 RXRA MLH1 RAC1 SMO MED12 AMER1 RHEB MET ARID1A MTOR RRAS2 NCOR1 ALK MUTYH SOCS1 LZTR1 AXIN1

Column: 41598_2024_69285_MOESM2_ESM.docx-1-NF1
Genes (50): TET1 FLT3 NTRK1 ERBB2 CHD1 DROSHA TP63 PIK3R1 TCF3 INTS4 PIK3CA PDGFRA U2AF1 TGFBR1 PLCG1 FOXA1 FGFR1 JUN TRAF7 KDM6A CSMD1 FANCD2 KIT NOTCH1 NKX3-1 PDCD1 PAX5 NOTCH2 STAT3 PMS1 FBXW7 NTRK3 TNFRSF14 WHR1 PALB2 FANCC PIK3CG PBRM1 PLCB4 PHOX2B NF2 GPC3 EGFR FANCA SPRED1 SUZ12 IGF1R FLT4 CHEK2 PMS2

Column: 41598_2024_69285_MOESM2_ESM.docx-1-POLD1
Genes (38): RBM10 MET RAD51B POT1 MYC MITF RECQL NF2 MYCL MDM4 RASA1 RAD51D KMT2C PRKAR1A MDM2 NKX3-1 NF1 MSH2 PTCH1 MCL1 LRP1B PPM1D PRSS1 KRAS PSIP1 RAD52 NCOA3 MLH1 RAD51 PTEN RAD21 POLQ RB1 MYCN RAD51C RAD50 MAP2K4 MEN1

Column: 41598_2024_69285_MOESM2_ESM.docx-1-RECQL4
Genes (36): STK11 PDGFRA TERT RAF1 SMAD2 PIK3R1 SDHB SDHC PPM1D SOX2 SMC1A SETD2 SMAD4 SOX9 PIK3CA RB1 SPEN SDHA RET SMC3 PTEN SDHD RNF43 SMARCA1 SPTA1 SUFU PRKN RPL5 SMARCA4 SKP2 SMARCB1 PAX5 PBRM1 PDE4D NTRK1 STAG2

Column: 41598_2024_69285_MOESM2_ESM.docx-1-STK11
Genes (28): TSC2 FGFR4 UGT1A1 TAF1 WT1 VHL TBX3 TBL1XR1 COMT TGFBR2 TCF12 ZMYM3 ZMYM2 TRAF3 TSC1 HSD3B1 TPMT TCF7L2 USP9X HOXB13 ZBTB16 WWOX DPYD TP53 ZFHX3 TLR4 NQO1 CYP2D6

Column: 41598_2024_69285_MOESM3_ESM.xlsx-nCounter_BC360_raw-Probe_Name; 41598_2024_69285_MOESM3_ESM.xlsx-nCounter_BC360_normalized-Probe_Name
Genes (774): AGT SYTL4 ELF3 EMCN WNT4 MUC1 PGR GLI3 EIF2AK3 GABRP GSK3B WNT11 NKG7 TP53 RORB MFNG SPC25 PECAM1 CD1E PRC1 IKZF3 POLQ ACTB RAD54L AGR2 BTG2 H3C10 FOXP3 JAG1 CXCR6 CHRNA5 HAS1 BDNF HELLS GNG4 ISM1 CACNA2D3 CDH2 EIF4EBP1 PLD1 CSF3R CCR5 FOXM1 BORCS7 FGF12 LAMC2 OLFML2B WNT5A CD274 PDCD1 NDP FGFR3 COL27A1 IL10RA MCM3 MIA STC1 CA12 NGFR NSD1 POPDC3 ECM2 EYA2 PTGER3 TAP1 ZNF205 CEACAM5 IL20RB TUBA4A CACNA2D1 AXIN1 BMP7 ROBO4 PLA2G4F PIP CD34 SIGIRR CCNA1 HNF1A CXCL9 CREBBP IL1B BMPR1B ID1 FOSL1 PDE9A WNT10A GZMB APOD BLM FGF2 VIT EGF SELE MYCT1 MAPK3 OAZ1 TYK2 MYBL2 FZD8 ID2 NPR1 COLEC12 PRF1 BIRC5 SOCS1 TYMS CLEC14A CDK4 SOX17 PTEN HIF1A MMP9 DIPK2B LEFTY2 HOXA9 SLC2A1 PLA1A SHE HLA-DRA FGF18 HDAC11 PDCD1LG2 AKT3 ITPR1 STK11IP RASAL1 PRKACB RASGRP1 FGFR2 APOE TSPAN7 EFNA5 RBX1 ROCK1 G6PD IBSP BMP2 LEMD1 SMC1B TNFAIP6 CLDN4 HLA-DMB DKK1 OCLN LFNG GPX3 CDK1 WIF1 ALDOA TMEM45B ELOVL2 NOD2 DLL3 IL22RA2 PCK1 BMP8A NRDE2 ITGA6 ARNT2 SKA3 CMKLR1 PRKDC CETN2 MCM2 GRIA3 ITGAV FLNC PARP2 PRKACA TCF4 LAD1 TBX1 COL7A1 PDK4 SPRY1 PPP2R2C S100A7 CCL4 FOS MIS18A SPRY4 TCEAL1 NEIL1 DHRS2 EPAS1 TEK ARID1A TFF3 TOP2A PRKCB RAD51 PTTG1 CDCA7L TLR4 FANCF RELN BBC3 NEIL3 SMAD1 HOXB3 TSPAN1 BMPR1A TGFB1 CDKN2A JUN PHGDH HEMK1 SMAD5 OAS3 TGFB3 CDCA8 CHAD RNASE2 MYCN POLD1 PIK3CG GZMA TFF1 PIK3R5 MMP14 BRCA1 PBX3 HDAC2 PDGFB SERPINH1 PLCB1 ROCK2 HLA-DRB1 ENPP2 DDB2 PTGS2 IL4R MDM2 TAP2 LRP2 PSAT1 ASPM HMGA1 ISG15 MLPH TNN CDC25A NR4A1 CTSW MAD2L1 PLAAT4 SUV39H2 OGN PPARG TIMP4 PLCE1 KRT17 HLA-DOB CDC14A SF3A1 NUMBL FAM124B PCNA HLA-B BMP6 VIM SLC44A4 ACTR3B CXCL12 FOXA1 DLL4 PLCB4 GTF2H2 PROM1 TTK NUPR1 IL1RN GREM1 STAT1 ASPN XRCC3 CHI3L1 KIF23 SMAD4 BAG1 ANXA9 IGF1R CCNB1 NFATC1 EFNA3 SFRP4 CDKN2D CCL7 FNBP1 SP1 ADD1 ADAM12 CACNA1H TAPBP PSMB10 HES1 NRXN3 FLT3 GADD45A UBB CCNE1 PLA2G3 DTX4 CXADR THBS1 GRB2 TMPRSS2 IL2RA RFC4 APH1B NRXN1 PPP2R1A DUSP6 BAMBI HLA-A MMRN2 EGFR DDR2 DNAJC12 HLA-DMA PDGFRA S1PR1 RAD51C LPL SCARA5 PIK3CA NCAM1 PIK3R2 EDNRB TLX1 PSMB9 CDK6 GADD45B AGTR1 LAMA3 ETV7 NPEPPS DLGAP5 CLDN1 ZEB1 FST CXCL10 CD24 CDCA5 KAT2B RUNX3 WRN CACNA1D COL9A3 KIT MAPK10 JAG2 CLDN3 TFRC IFT140 TWIST1 GDF15 PSMC4 COL6A3 BCL2L1 JAK1 FXYD3 EGLN2 FGF13 NEIL2 LTB BAIAP3 CDC6 EP300 SPN KIAA0040 CYBB FGF1 CDH5 BRCA2 FBN1 BAD ATAD2 LIFR HLA-C HLA-DPB1 SPRY2 CDC7 IL24 GZMH KDR FSTL3 PALMD TCF7L1 MS4A2 INHBA SCUBE2 TNF CNTFR CCNA2 IL20RA SIX1 PRKCA PIK3CD NFKBIZ MRE11 ICAM1 FLRT3 IL2RB TLE3 MAF ANGPT1 CLDN7 CD8A BCAS1 MAPK1 KRT6B SOX2 ORC6 ZBTB16 TIE1 MAML2 FLI1 CDC25C CCL8 WNT7B WNT6 KIFC1 JAK3 COL11A1 POLR2A GUSB CLEC5A TGFB2 BMP5 PREP ESR1 CCL3L1 PRKAA2 CDKN1C LAG3 PARP1 LTBP1 CD163 SDHA PPP2CB S100A14 RB1 ERBB2 TBP CD68 SFRP1 DLL1 NOTCH2 RNF103 AR HOXA5 ATOSA HLA-DPA1 NSD3 CCL2 NAT1 RORA SNAI1 PUM1 LEF1 HOXB13 WT1 IL11RA SHMT2 ACVR1B TBC1D10B NOTCH1 CCL21 NASP FGFR4 KIF11 F3 RPS6KA5 HGF INHBB IL13RA1 CBLC ABCF1 NDC80 MME JAK2 CFD KIF14 SMAD3 EDN1 ENO1 CXCL8 IL6 FGF9 PIM1 CCR2 FGF7 PLA2G2A TNKS HAPLN1 HBB HOXA7 KRT14 THY1 ERCC1 SFN DDX39A IGF1 GHR CXCL5 SACK1D DTX3 CD36 AURKB GPR160 NUDT1 ELK3 CYP4F3 MMP3 MELK TFDP1 FGF10 HDAC5 MEOX2 KLRK1 GRB7 MSR1 BBOX1 RASGRF2 HEG1 ERBB4 UBE2T CEACAM6 BLVRA IL6R KRT5 CDKN1B DUSP4 FUT3 MT1G SLC39A6 E2F5 KCNB1 FZD9 UBE2C SOX10 PLA2G4A TBC1D9 HLA-DQB1 CKS1B HLA-DQA1 GDF5 CCND2 KIF2C SFRP2 IL1R2 CENPF PGK1 PRKX MARCO BAX MRPL19 BCL2 WDR77 PIK3R1 LEPR TGFBR2 HDAC6 EYA1 RPS6KB1 AXIN2 VEGFA PALB2 TNKS2 DTX1 CXXC5 RPLP0 DEPDC1 NEO1 TPSAB1 ETV4 ABCA8 ZFYVE9 CHEK2 LIF BMPR2 CD8B DCN ITGB6 LAMB3 CDH3 CD44 MMP11 PAX5 TRIP13 NTRK2 SPP1 H1-2 PIK3R3 GADD45G DPT IDO1 ESPL1 XRCC2 MAPK8IP2 ITGB3 SNAI2 CDC14B MAP2K4 EREG BAIAP2L1 PYCARD SHC2 ADM GPC4 H2BC26 GNLY SOX9 GRIN1 RAD52 EXO1 DSC2 GASK1B MKI67 THBS4 PTGDS MET ATM MYC ID4 FAP SOCS2 CKMT1A RAC3 JAM2 CDKN3 MAP3K12 CD27 ADCY9 CAMK2B COL2A1 KRT7 BCL6B GGH SMO PSMB7 CDKN2C COL4A6 IL7R MTOR EYA4 TWIST2 CCL5 SRPX RPS6KB2 CDKN1A ACVRL1 FZD10 NUF2 WNT2 TYMP LRRC32 PTCH1 SKP2 NCAPH2 GRIN2A CDH1 FGL2 BCL2A1 EIF4E2 CACNG1 SKP1 RASGRF1 FOXC1 SLPI MLH1 ZEB2 CXCL13 FOXC2 TTYH1 HK2 CDKN2B H2BC9 FZD7 SIDT1 NETO2 PRLR IL12RB2 JCAD DKK2 FREM2 HLA-E FSTL1 PAX8 HDAC1 MAPT WEE1 SHC4 CDC20 FHL1 CPA3 PDGFRB GATA4 AREG IL3RA ACVR1C PARP4 TNFSF10 RAC2 RBL1 CD19 COMP BNC2 CD276 HDAC10 ZFPM2 CACNG4 IRF6 CKB ANLN TMPRSS4 SPDEF NR4A3 MED1 SERBP1 MUS81 CD84 NOTCH3 ITGB1 HSPA2 BMP4 RBL2 ST6GALNAC2 PFDN2 GATA3 SOCS3 SMURF2 B3GNT3 PLAT EGLN3 GZMM CALML5 E2F1 CCNE2 VCAN RRM2 BNIP3 PKMYT1 VEGFD GJB2 IRX1 TIGIT CHIT1 NRCAM ZIC2 CACNG6 CCND1 CAV1 GAS1 THBS2 WNT5B CDC25B MLLT3 CRYAB ALDH1A1 BCL11A EIF3B ATP10B CEP55 MMP7 AURKA CCR1 PPARGC1A LEP HDC PMS2 SERPINB5
